Paper: PMC8437376 (part 3 of 14)
Source: Rummagene, which extracts columns of genes from supplementary tables. Genes are given as human symbols even where the study used another organism, and not in the table's order.

Column: NIHMS1737338-supplement-2.xlsx-7-Gene_Symbol
Caption: 55 isoform co-expression modules by analyzing the gene and isoform transcriptomes (Tables S8 and **S9**)
Genes (1190): FNTB, ADGRB2, LRRFIP2, EMCN, RNASE6, TNXB, SCARF2, EMP1, C2, ZNF85, ACTN1, RTBDN, MYO1F, GJC1, DPYSL2, TAB2, SLC2A11, MTMR11, COL4A1, STX11, ACTA2, GALK1, ADRA2B, FRMD8, C19orf38, ADCY4, TPST1, AMZ2, ITGA11, ANGPTL4, POFUT3, NKD2, ABHD14B, PSMG3, SLC25A25, INCA1, CTHRC1, EIF4E2, APCDD1, MS4A7, CEP170, HLX, IGFBP7, GGT5, ZC3HAV1, MAP1LC3C, PTGIS, GLIS2, S100P, NRP1, DHH, POFUT4, CD14, HNMT, NEK6, GFAP, STARD10, VEGFB, LGALS3, CALD1, PDSS2, SEPTIN6, HIF3A, KIFC3, SP100, PLSCR4, CRIM1, C11orf24, ZFP36, RAMP2, FCER1G, FAM234A, PHLDA3, TP53I13, SULF2, HEMGN, VPREB3, APBB3, ATP8B3, LTB4R, GPR132, HES7, PELO, BCKDHA, RBCK1, RGS10, RERE, CYB561D2, MOB1A, DELE1, TTYH1, TPM1, CTH, SLC2A10, TNIP2, NPRL3, FBXW11, ABCC9, TNFRSF12A, STC2, INO80E, KRT1, TGIF1, CABIN1, GNB2, TMEM255A, RSF1, ZSCAN18, SLC25A29, RHBDF2, ID3, POLR2H, OLIG2, GNA12, RRAS, CYBRD1, CDK2AP1, FAM229A, PCBD1, NFKBIA, ECE1, HSD3B7, ZNF160, PIGQ, SLC4A4, DTNA, IL4I1, BCL2A1, PCDH18, MYCT1, CRISPLD2, S100A11, EEF1AKMT3, SRARP, EPO, GBP3, KRABD1, KLF15, SLC30A10, TNS2, HCLS1, HLA-E, RSRP1, FOXL1, PLTP, COMT, SORBS1, HCST, ENTPD1, MGAT4B, ANO6, DNM2, SOD2, PDLIM3, CFD, PLAT, ICAM1, ITGB6, LTBP4, PSD4, IFITM3, IQGAP1, FRMD3, LGALS1, CCN1, GLMP, FUOM, DPP7, ARHGAP17, STC1, ARRDC1, LMO2, SLC2A1, GRAP, GMDS, AXL, ANO7, PLOD2, CSF3R, GDF15, NOTCH2, RHBDF1, REPIN1, ARHGEF15, LONP1, PF4V1, LAMB2, GNAS, TMEM91, TRPT1, ACBD4, CASP7, IGFBP5, FPR1, TMUB2, MS4A4A, C1R, DAPK3, TRIP10, SGSH, UQCC1, ADORA3, HBA2, CC2D2A, SMIM29, COL1A1, C1orf54, ADGRG1, C5AR1, SLC25A16, NAGLU, ADGRD1, DNPEP, NAMPT, ANXA2, LMNA, SIGLEC14, HMOX1, TRAF3IP2, FAM227B, ALPL, TINAGL1, STAP2, ASCC1, RREB1, IL1RAP, CALCOCO2, ANKRD37, SP110, SPP1, PHLDB2, VMP1, MEF2B, COBLL1, STAB1, GEM, SQSTM1, SLC16A6, SPAG4, PFKFB3, AFAP1L1, BCL3, CIMAP1D, MAFF, ITGB1BP1, GABRB1, CDK7, TMPRSS9, ARFRP1, THAP8, BCAT2, LDLRAD2, MYO1C, RELL1, SLC67A1, ENPEP, ELF4, MRI1, PHYHD1, P4HA1, NAALADL1, PCSK4, WFDC2, FCHSD1, RARA, ERAP2, VSIG10, P3H1, PPP3CB, CASS4, AOAH, SH3TC1, PARP9, ZNF836, ZNF680, DUSP15, RFXANK, CD93, APOBEC3F, TCIRG1, GSDMB, C11orf96, GRN, TPM2, SLC43A1, TTPA, IL1B, CHI3L1, TRIM47, PLOD1, INHBC, ALDH1L1, PODXL, HMBS, CD34, RIBC2, TMEM94, COXFA4L3, AAMDC, CXCL8, EMILIN3, PLAUR, CLEC1A, SPIDR, ANKRD36B, FGFR3, HILPDA, BTN3A2, KLHDC8B, VEGFC, PKN1, STK38L, FTL, CXCL1, EXOC3L1, NID1, CARD10, TRIM5, ANXA3, GNGT2, NBEAL2, OSTC, COL18A1, ADSS1, EPB41L2, CEBPD, NOTCH1, GPX3, NOC4L, NFKB2, GPER1, MAP2K3, INS-IGF2, TRIM22, SAP30BP, ITPRIP, RNF135, TMEM116, ANOS1, PLSCR1, MMP19, CSNK1D, WFS1, SLC25A26, SERPINA1, EFCAB14, RASSF4, DDIT3, STK25, GABRE, CCNB1IP1, LIMS1, ARHGAP39, MMP14, CD9, FXYD2, ESAM, HBG2, CIZ1, FOSB, DRAM1, ORAI3, SAMD11, LRIG1, ZNF544, MFGE8, OSMR, KIAA1191, NOS3, THEMIS2, NUDT17, EHD2, UST, DUSP6, TNFRSF6B, EGFL7, SLC16A13, NFKBIZ, SHARPIN, LILRB3, PLXNB2, LPP, CYP21A2, OSGIN1, LAMA5, MMP25, ZBTB42, CCN2, USP15, SLC2A4RG, THOC5, GASK1A, SLC43A2, KLF2, LRRC70, AHSP, BROX, MTA1, CCDC146, LCP2, ZNF383, EMD, ACVRL1, NME6, ADAMTSL4, F3, MS4A6A, HDAC7, ISYNA1, SELENOM, SLC25A43, ETS1, ATP1A4, DDX41, CFI, FAXDC2, LAMA4, SDSL, FERMT3, TBXAS1, VASP, SPSB1, RGS12, PTPRB, HSP90B1, CITED1, IFNAR2, ITGA6, FOS, FGR, BMP4, ANKFN1, ANG, FCGR2A, RBMS2, GALNT2, SCARB1, PYGL, RPS3, KCNQ1, MT1X, ABCB4, SAMD9L, SLC16A1, NPAS1, DENND2B, TCN2, RELA, RCSD1, IL4R, RGS1, TFPI2, TGFB3, CLEC14A, H2AC19, PARVB, SQOR, CTF1, SOCS1, TSPAN4, DUS3L, LRP8, SLC4A1, MMP28, C1QL1, ADAM28, RPP14, MYO15B, ARHGAP42, GMPPA, CAV2, EPB42, SLC5A6, TAGLN2, DDX60L, WWP2, SERPINE1, CTDSP1, FXYD5, SCARA3, PRR5, RAB20, CD248, ECHDC2, IGFLR1, TECR, SWI5, H3-3B, RNF19A, EBI3, APOL1, MRC2, ACADSB, PML, SNX21, ARHGAP45, PAPSS2, TRIP6, PCCA, ILK, TJAP1, COL6A1, TCP11L2, POSTN, CCRL2, RARRES2, TMEM100, LMF2, EVA1B, NADSYN1, DBI, NR4A1, PNP, LFNG, ELK3, TSC22D1, UBQLNL, VSIG4, TMEM134, GADD45A, HAAO, PIEZO1, TCF3, C1QA, BACE2, LAP3, ELF1, ADAMTSL2, DDOST, PRKAB1, F11R, RALGDS, SLC75A1, CYBA, BST1, FLT1, FOSL2, AREG, TBC1D22A, TIMM10B, TUBB6, SPRING1, ITGB2, LRRC8A, ACO1, PRELID2, MAP3K6, TBCD, MNMIP1, SDC2, TNFRSF1A, NDRG4, RBPMS, CLEC3B, FN1, NRM, WWTR1, EFEMP2, RGL2, DYNC1I1, NFE2, KLF4, SLC39A8, GCLM, CNN2, NUPR1, AK4, MCF2L, SLC44A2, UBE4B, HRC, LRP2BP, FAM20C, ASXL1, ADGRL1, PIM1, MSMP, PTGIR, FGFRL1, SAXO5, TLN1, LAMC1, MYL12A, RHD, ROBO4, DERA, ZNF385A, IFI16, IRF7, GPI, C1QC, MAVS, TGFBI, POLM, PLK3, TNFRSF10C, RHOQ, SLC3A2, BSG, PFDN5, SMG6, CLDN5, AIF1, LRRC32, S100A10, ASPN, PHYKPL, S1PR1, MUC1, GLIS3, EPC2, SLC11A1, OXER1, CXCL16, ANGPT2, ATP8B1, TPD52L2, KLF1, EDNRA, APOL2, PEMT, CXCL2, ANXA5, EXD3, ACSS1, BCAN, PLCB3, SLC7A7, EML3, HELZ2, ZFP36L2, DPY19L4, OBSL1, ATPAF2, SPI1, MPRIP, HLA-DMB, FDXR, CCL4, NEK8, DDTL, PHF23, CFDP1, TIMP1, IFI35, SIGLEC5, SLC25A37, ARMS2, GSK3A, CALCRL, FHL1, EMILIN2, ATP10A, SPG7, SMAD6, SNU13, SIGLEC10, TNFRSF14, RFNG, MTHFD1L, OLFM1, TRIOBP, RAB4A, ANK1, HLA-DRB1, SGK1, CD99, MOV10, PLIN2, FHL2, NTM, HES4, C4A, RNF167, YJU2B, NAGA, UAP1L1, SECTM1, TM4SF1, NHERF2, SULT1C4, RACK1, TNFAIP3, RBMS3, RNF40, PDK1, ADD1, TMEM150A, ADGRG6, FES, PRMT2IP, TMEM179B, RIPOR1, FADS1, CLMB, MDFI, SEMA6B, CDC42EP5, ADA2, POLR2J2, ABHD4, CD300A, SLC6A6, BRINP3, BCL2L1, SNAPIN, CRISPLD1, VEGFA, ST6GALNAC4, HAPLN3, ID1, INTU, APLN, RAB43, KANK3, CA5B, SLC1A3, MECOM, RHOC, TYROBP, PLCG1, TMEM102, BHLHE40, IRF3, GNG5, TNS1, GAPDH, ATG9B, OS9, ATF3, B4GALT1, C4B, HLA-B, NDUFB1, PLEKHH3, HMX1, NXN, SLCO4A1, NOD1, PRDM16, SYDE1, MYO1B, MXI1, FADS2, CEACAM19, MAD2L2, ACSF3, PKM, PIK3IP1, NUP93, TRAM1, NPIPB4, TOR4A, BNIP3, PRICKLE3, SPARC, PAK4, MALL, AHCYL1, TCF15, TCAF2, ANKRD6, C1RL, NPL, PHPT1, PODN, C1QL4, GCAT, ACAP1, MYADM, TOB1, DTX2, AGRP, PPP2R5C, PLCD1, CASTOR1, SLC39A14, TFRC, ITIH5, STIM1, VASN, SERPINB1, CHST9, LTBR, C1QB, ADAMTS1, RNASE4, PPP5C, SHC1, LRP10, KISS1R, PIK3R6, LSP1, PARD3, MMRN2, TMCC2, TNFRSF10B, UHRF2, DDI2, NECTIN2, CA9, STXBP2, TMEM92, EFNA3, FXYD6, PRR4, TMEM263, SHMT2, OCEL1, MGAT1, IGFBP3, CEMIP2, SOX18, NECAP2, GPR108, SOCS3, VKORC1, FCGRT, CNN3, HBA1, PDLIM4, CEP85L, ACTN4, PGF, NKAIN4, ARPC1B, EEPD1, GRAMD1A, SERPINA3, ZFP36L1, GPRC5A, BTNL9, RBM38, HBM, PHKG1, ABR, NPIPB3, HIGD1B, RPL3, CLDN6, UGP2, GATD1, SDCBP, CD209, NPNT, NCF1, PTTG1IP, C1S, UBA7, PPP2R3B, PDLIM7, MAP2, CD4, QPRT, RAB42, MSR1, POLR1D, DHRS3, HBQ1, MYO1G, CDKN2B, EFHB, LRSAM1, TNFRSF1B, MAP3K8, EBF4, GRAPL, CYP4F3, CLIC2, TSC22D3, RAB34, FOXS1, EPN2, CHRDL2, JAM2, RNPS1, STAT3, LYL1, CLK3, CTNNA1, SORBS2, ITPRIPL2, CCN4, DNASE2, CD86, HBB, EGLN3, DOCK6, ABI3, CSRNP1, SARDH, LRP3, TRAM2, TLE6, MIDN, MYL4, DNASE1L1, LIMS2, LRRC1, AEBP1, DPEP2, DST, JAG1, GADD45B, ITGB1, PEAR1, BUD23, BCAM, CARD19, SLC2A5, PTPRE, GOLGA2, LILRB4, FBLN5, SLC29A1, TRPM4, CDH6, LAIR1, SLC12A7, CLIC1, COL6A2, SHISA5, PROSER2, FAM187A, SLC16A11, DPH7, CCND3, EPSTI1, TSC22D4, MMP24OS, TEAD4, VSIR, ITGB4, ADAMTS2, RFX4, TGFB1, SLC7A5, GALNT4, KRABD3, ROBO3, TFR2, IL13RA1, DEF8, RGMA, ERG, COL4A2, ZNF480, INAVA, IDH1, INPP5D, SIPA1, AGPAT3, HDHD5, CDKN1A, SCIN, RNASET2, MYOF, CDH5, RUNX1, MROH6, RAP1B, CXCL3, BPTF, GCDH, C17orf75, ARHGEF3, SMIM1, BCKDK, NPIPB5, SSH1, POFUT1, IL12A, CAPG, MFNG, RNASE2, CH25H, ERBB2, CNN1, ALAS2, ABRAXAS1, ANO1, HSF1, SMUG1, QPCTL, PAQR5, GALNT18, EMILIN1, HAMP, HSPG2, RASSF1, TMEM45B, PGGHG, HUS1B, KANK2, SORBS3, GPR84, RPL7L1, FAT1, IFI27, FLI1, TEAD3, DEAF1, PRKACB, MIF, PCOLCE, ZNF625, DCTD, KALRN, CFLAR, MTREX, PTP4A3, CDA, TP53, SBNO2, STARD4, RNASEK, B4GALT4, SULT1B1, SMTN, KLC1, RCN3, GATA2, NPIPB9, MKNK2, APOC2, TBX3, NDRG2, COXFA4L2, TFPI, FKBP10, RIPK3, ZBTB48, YBX3, RNH1, TNIP1, NSUN2, ADGRL4, WDR54, CMTM3, VPS36, GPSM3, CCR10, PDXK, ARID5B, IL32, ARID3A, TYMP, PHLDB3, PARVG, CYB5R3, TRMU, H2BC18, KCNE4, FAM3A, CSF1, CD27, FLT3LG, PTPN18, ENG, SLC16A3, CAPZB, LIMK2, ITM2A, ABI3BP, ARID5A, HLA-C, PABIR3, LMCD1, ITPKB, SLC10A3, NOSTRIN, SLC25A39, PHOSPHO1, TMEM260, MTFP1, RXRA, RPS20, CD163, CSF2RB, SLC8B1, EFEMP1, ADAM15, RBM41, GBGT1, SMOC2, TMOD2, TIMP3, SPRY4, TMEM204, CYBC1, PRX, ADGRF5, HSD17B14, NEDD9, MSN, PARP3, BCL6, NT5C3B, FGFR1, MAGI3, FPGS, PPDPF, WIPI1, ZNF846, COL7A1, TACC1, FERMT2, ARSG, ITPR3, ADM, FAM107A, PERM1, HMG20B, GYS1, SIGIRR, FSTL1, COL20A1, MAPK3, DHRS7B, SERPINH1, CASP4, DENND4A, NBPF9, ALDH6A1, FLT4, MMRN1, ORAI1, CAV1, TMEM45A, KDR, CASP1, PDE6G, DERL2, MEST, ZP1, SHC2, ARAP3, RAB13, PMEPA1, MEF2A, MINDY1, UBAP2L, COLEC11, PLEKHA4, PER1, SMOX, WARS1, SLC15A4, SCRIB, RAC2, MAN1B1, SLC44A3, ADORA2A, FLNA, ITGA5, CCL2, GLT8D1, MRPL28, PFKFB4, CDKN2C, PFKP, GPR160, VCL, PTPRJ, SH3KBP1, CTNND1, FHL5, C2orf72, TPM4, ECI2, HERC5, TBX6, LGALS9, TRIM27, TGFB1I1, RCAN1, LRRC25, CPAMD8, FCGR3A, CD151, SEMA5B, SCAMP2, PXN, CIMAP1C, ARHGEF1, NAPRT, FGF11, GNAI2, CD44, SERPING1

Column: NIHMS1737338-supplement-2.xlsx-7-Ensembl_Gene_ID
Caption: 55 isoform co-expression modules by analyzing the gene and isoform transcriptomes (Tables S8 and **S9**)
Genes (1176): CDKN1A, GPR84, UQCC1, CAV1, GCLM, NAMPT, ANGPT2, DNASE1L1, CDKN2B, YJU2B, EPB42, RAB13, CC2D2A, PHF23, SERPINA3, C2, ATPAF2, ARHGAP45, PLOD1, PHYKPL, SMIM29, DST, BTN3A2, ADGRG6, INHBC, SYDE1, OLFM1, ARMS2, RGS1, AXL, EGFL7, EEPD1, TRPT1, CD209, CFD, SIPA1, SLC25A29, ZNF385A, KLF4, SLC25A25, PDSS2, CIZ1, PAK4, EPO, F11R, SOCS3, ZNF85, ZNF846, MRI1, AMZ2, ISYNA1, OSGIN1, MIDN, GDF15, SORBS3, MKNK2, POLR1D, GLMP, TNIP2, TAB2, KANK3, SLC15A4, KRT1, EIF4E2, ANKRD6, ITPKB, RNASET2, TTPA, NCF1, ACTN4, MAD2L2, CDKN2C, SLC16A13, NDRG2, SAXO5, LONP1, LRSAM1, TRAM1, SELENOM, UST, CARD10, ST6GALNAC4, SLC12A7, HCLS1, HAPLN3, CXCL3, CTNNA1, MAGI3, PLSCR3, IQGAP1, MFNG, SMOC2, NOS3, ZFP36L2, ITGA5, TYMP, C11orf24, CEMIP2, TEAD4, BHLHE40, SLC11A1, ABCC9, UBQLNL, CNN1, CCNB1IP1, TNFRSF6B, RAMP2, POFUT4, FXYD5, PLAUR, GPI, CXCL16, KISS1R, KLC1, ETS1, GNA12, MYL12A, PSMG3, POLR2J2, RNF19A, SCARB1, STX11, PYGL, HLA-DRB1, PABIR3, FCER1G, BCAT2, CNN2, PLCB3, PARVB, PIGQ, CXCL2, ATP8B3, ZNF480, GALNT2, TLN1, GPER1, NFKB2, FLT3LG, ACAP1, STC2, C17orf75, GASK1A, KRABD3, COL1A1, DERL2, PPP5C, EDNRA, ANKRD36B, MALL, DPEP2, GATD1, FKBP10, KIFC3, RGS10, PLTP, SLC4A1, NDRG4, DENND2B, HSF1, ORAI3, FRMD3, IL13RA1, SLC43A1, ROBO4, EMILIN3, WARS1, SHISA5, DDI2, SPRY4, SLC4A4, GALNT18, ARHGEF15, SARDH, LRP2BP, CDA, MYO1F, CD44, NME6, NOD1, MYL4, C4A, FLT1, SIGIRR, INTU, GNGT2, LMO2, PLXNB2, LFNG, NOC4L, PIM1, MAP1LC3C, APCDD1, KANK2, C1QB, BCL2L1, NECTIN2, PGGHG, CEBPD, DDX41, TMEM263, BSG, WIPI1, RAC2, CCN4, STK38L, MPRIP, PRR5, RAB42, ZFP36, ERBB2, EVA1B, CIMAP1C, SORBS1, CRISPLD1, CTH, KIAA1191, SHARPIN, IL12A, NOTCH2, FGFRL1, CAPZB, ITPRIP, ARAP3, CCND3, MCF2L, RAP1B, COL6A1, TMEM134, NEK6, FUOM, FAM234A, TPM4, QPCTL, BST1, CTNND1, S100A11, CH25H, TBCD, KALRN, ADGRL1, PLOD2, PARP9, KLF2, SLC39A14, SP110, SULT1C4, TMEM204, MAFF, TMEM150A, STXBP2, THEMIS2, AFAP1L1, TJAP1, BPTF, ANK1, CASP7, TCF15, TRAM2, TRPM4, PKM, AGRP, MNMIP1, IFNAR2, FLI1, SLC25A16, TAGLN2, P4HA1, SEMA5B, INCA1, FHL2, MAVS, ELK3, S100A10, ADAM28, REPIN1, HRC, PGF, C11orf96, DUS3L, MMP25, ADGRF5, CFDP1, PPDPF, HSD17B14, TIMP3, ITGB1BP1, GABRE, HUS1B, ARHGAP39, SDCBP, CD248, C1R, EPB41L2, ANKRD37, CAPG, FES, CA5B, TNFRSF1B, LRRC25, ARID3A, FXYD6, SERPINE1, SOCS1, BACE2, FERMT2, ANKFN1, MMP19, CASP1, SLC75A1, CDH6, NEDD9, CTHRC1, RACK1, SERPINA1, MOB1A, VEGFB, RIPOR1, RAB43, ACVRL1, FAM187A, CEACAM19, EML3, EMILIN1, IL4I1, GRAP, CD14, USP15, OSTC, SCIN, RAB20, VSIR, ITPR3, CD93, SMUG1, RGL2, SLC30A10, CD9, FBLN5, CEP170, PTP4A3, FAM3A, RPP14, MTMR11, SPP1, DDX60L, S1PR1, GMPPA, OS9, H3-3B, DAPK3, AK4, TIMP1, HELZ2, APOC2, TNFRSF10C, APLN, ITGB2, ANO1, RAB4A, LDLRAD2, ADA2, FAM20C, WWP2, TMEM179B, EPC2, NTM, CD86, RFXANK, MS4A6A, DERA, LTB4R, LAP3, ARID5A, CASTOR1, HSPG2, CTDSP1, NUP93, HLX, ECE1, TEAD3, MGAT4B, EMILIN2, POLR2H, SGK1, ITGA11, MAP3K8, MYO1G, PTGIS, JAM2, SLC2A4RG, CLEC14A, CCN1, PFKFB3, MAP1LC3B2, ATP10A, VMP1, ITPRIPL2, FAM229A, ZNF160, TACC1, SIGLEC14, ASPN, SLC6A6, RNPS1, TMEM100, RBMS3, FAM227B, LMF2, HBQ1, BCAN, CYP21A2, PROSER2, ATG9B, CD99, ADAMTS2, PDXK, LIMK2, GPRC5A, ITGB6, MTREX, MSMP, HES4, PRELID2, TECR, ARHGEF3, TRIM47, PEAR1, SLC16A1, DENND4A, KCNQ1, PDLIM4, GLT8D1, MFGE8, RERE, VEGFC, TMEM45B, CEP85L, DNM2, NPIPB9, ELF1, SPSB1, GATA2, SP100, DDOST, LYL1, SSH1, CCDC146, TNFRSF1A, TFPI, NPL, ADAMTS1, MYO1C, FGF11, RHD, ATF3, PHLDB3, STK25, ABCB4, TRMU, DHH, FTL, PARP3, FCGRT, TNXB, CFLAR, RFNG, RCSD1, CD163, SLC67A1, SLC16A3, TGFB3, EBF4, MRPL28, SPARC, NAALADL1, CALCOCO2, C1RL, ARHGAP42, FLNA, CSRNP1, ARPC1B, COL4A1, CCRL2, NT5C3B, GBP3, TNFRSF10B, ZFP36L1, DHRS7B, EPN2, YBX3, TGIF1, SPI1, SCARF2, ESAM, ACBD4, GALNT4, VSIG4, MDFI, APOL1, VPS36, SLC25A43, FBXW11, HIF3A, LAMA4, TUBB6, SRARP, LGALS1, ANXA5, SLC2A1, CYBC1, FOXS1, RELL1, TMUB2, CTF1, FCGR3A, STC1, PCSK4, KDR, THOC5, PLEKHH3, IGFBP5, ADAMTSL4, DNASE2, DDIT3, ZNF680, DOCK6, ACTN1, SEMA6B, PLAT, CHRDL2, NPIPB5, EHD2, DPYSL2, BCKDK, LAIR1, KLF15, CAV2, PLCG1, TPD52L2, IL4R, CCL2, SQOR, SMAD6, CLIC2, TNIP1, FXYD2, ZBTB48, GEM, PRDM16, HMOX1, SULT1B1, ADORA2A, SCARA3, MMP14, NOSTRIN, GPX3, DUSP15, RHBDF1, MMRN1, TOR4A, COXFA4L3, CPAMD8, COLEC11, PKN1, ELF4, DCTD, TCIRG1, CYB5R3, PHKG1, MIF, NPIPB4, DPH7, RCAN1, JAG1, GRAMD1A, GADD45B, SLC5A6, ADCY4, STAT3, TNFRSF14, PCOLCE, ATP8B1, ACSS1, EXD3, MYO15B, COMT, TRIM5, CALD1, CARD19, MYADM, LIMS1, ADAMTSL2, TSC22D1, TM4SF1, PAPSS2, RNH1, TMEM45A, IFITM3, ITM2A, RBCK1, MSN, SPAG4, SOX18, CD4, NRM, MTA1, SLC25A37, CXCL8, EFHB, PFKP, LRRC32, SLC16A6, LTBR, SERPING1, FGR, HNMT, BNIP3, TRIM27, COL4A2, GYS1, COL7A1, SLC7A7, RBM41, CLEC3B, ID1, TLE6, PHPT1, ECHDC2, CMTM3, PTPRB, WFS1, CDC42EP5, PML, RNASE4, EMP1, HCST, TYROBP, BUD23, CABIN1, ACTA2, SLC2A10, RELA, OBSL1, ARID5B, TMEM260, PHYHD1, FPR1, PHLDA3, HBG2, LMCD1, WFDC2, FLT4, ADAM15, PRX, TBXAS1, SECTM1, EXOC3L1, COXFA4L2, UBA7, TTYH1, FADS2, CLMB, ADSS1, ABI3, PRICKLE3, C1QA, TP53, MRC2, NUDT17, ENTPD1, F3, SORBS2, NR4A1, TGFB1, MS4A7, SAP30BP, PTGIR, DPY19L4, NPNT, MMP24OS, NSUN2, CLIC1, RPL7L1, ADGRG1, CRIM1, ARFRP1, ZNF383, PRKACB, CSF3R, PRKAB1, GABRB1, NAGLU, EGLN3, SDSL, GLIS3, EFNA3, PF4V1, NUPR1, RBPMS, MSR1, PODXL, AIF1, H2BC18, RASSF4, GFAP, ID3, TMPRSS9, CFI, PELO, MYO1B, EMD, RNASE2, TPM2, ANXA2, LRP8, BTNL9, TRIP10, HIGD1B, OSMR, PTPRJ, SQSTM1, RREB1, NBEAL2, GADD45A, PPP2R3B, SCAMP2, INO80E, LILRB4, NEK8, CLK3, LGALS9, PNP, RSF1, SPRING1, FAM107A, ADD1, LRIG1, ECI2, DEF8, SLC8B1, LTBP4, STARD10, MAP2, AAMDC, SHMT2, ZP1, CD27, LRRC70, PXN, GJC1, TMEM91, SLC16A11, ALDH6A1, C1QL1, MAPK3, ADM, CDH5, NADSYN1, RUNX1, SLC10A3, FCGR2A, CLDN6, NRP1, BCL6, VCL, ERAP2, OCEL1, ZNF625, AEBP1, RIBC2, CITED1, NAGA, NPAS1, TMEM94, GPR160, SHC1, COL20A1, MTFP1, NHERF2, UBAP2L, ANO6, ARHGEF1, TNFAIP3, SIGLEC10, SLC7A5, PCCA, MTHFD1L, STAB1, FAT1, TNFRSF12A, TPM1, ASXL1, BCKDHA, CASS4, CDK7, IRF7, APOBEC3F, RHOC, SPG7, MGAT1, HDAC7, PLCD1, TCF3, FAXDC2, IFI35, NDUFB1, PLSCR1, PMEPA1, RCN3, ALAS2, TFR2, TBX6, RGMA, RAB34, C1orf54, RBM38, PCDH18, POFUT1, INS-IGF2, FCHSD1, TSC22D3, NFKBIZ, KCNE4, HAAO, SLC29A1, ABHD4, CLDN5, CHST9, NKD2, PFDN5, PLSCR4, MOV10, CXCL1, ANOS1, AGPAT3, GOLGA2, ROBO3, SCRIB, ANXA3, ENG, GPSM3, FPGS, C1S, FOSB, HILPDA, PERM1, ABI3BP, ADGRD1, GNB2, S100P, TMEM102, SEPTIN6, NOTCH1, DRAM1, C5AR1, FOXL1, IFI16, ANGPTL4, MXI1, GNAI2, NAPRT, ARRDC1, FN1, SLCO4A1, IL32, STIM1, TMCC2, HBA2, PDLIM3, AOAH, MUC1, APOL2, ADGRL4, HSD3B7, LIMS2, DPP7, CCN2, PPP3CB, EFCAB14, C19orf38, FDXR, STARD4, UBE4B, WWTR1, GPR132, POLM, RSRP1, CASP4, EMCN, SLC2A5, KLHDC8B, EBI3, RGS12, FADS1, PARVG, INAVA, SERPINH1, RXRA, SMG6, MAN1B1, ILK, RNF40, TGFB1I1, CD34, HBA1, RARRES2, CD300A, GMDS, RPS3, FSTL1, OXER1, DEAF1, EFEMP1, VASP, SHC2, TCN2, ZNF544, LRRC8A, TRIP6, LRP10, AREG, COL18A1, SPIDR, PRMT2IP, GNG5, B4GALT1, MAP2K3, LCP2, SDC2, TINAGL1, BCL2A1, RALGDS, SH3TC1, ITIH5, PLK3, SNX21, LMNA, APBB3, PER1, PTPRE, TNS1, TFRC, ITGB1, NFKBIA, HLA-B, INPP5D, BROX, NKAIN4, SWI5, LRRFIP2, VSIG10, SMIM1, LGALS3, PARD3, SLC25A26, RNASE6, CSF2RB, IRF3, MAP3K6, RASSF1, HDHD5, EFEMP2, HAMP, UHRF2, B4GALT4, GBGT1, GCAT, FOSL2, TP53I13, TCP11L2, PRR4, CCR10, DYNC1I1, LRRC1, GGT5, LILRB3, MEST, DUSP6, POSTN, RPL3, ANO7, BCAM, STAP2, ABHD14B, MYCT1, PSD4, PLIN2, NPRL3, TGFBI, ARSG, LAMB2, TFPI2, COBLL1, SLC3A2, GSDMB, DHRS3, SMTN, SNU13, TMIGD3, ABR, SLC1A3, KLF1, ZC3HAV1, CA9, FERMT3, THAP8, UAP1L1, LSP1, IFI27, IL1B, MMRN2, HMBS, SLC44A3, ITGA6, DTNA, TNS2, FGFR1, CRISPLD2, HSP90B1, RFX4, CYP4F3, GRN, WDR54, ITGB4, TRIOBP, ALPL, SLC25A39, ZNF836, SMOX, TBC1D22A, AHCYL1, ZBTB42, ERG, DBI, CLEC1A, SLC39A8, POFUT3, PEMT, NECAP2, SBNO2, RARA, NID1, EPSTI1, CIMAP1D, SULF2, PTTG1IP, UGP2, TMOD2, GPR108, TRIM22, ACADSB, DTX2, PHOSPHO1, CSF1, SLC2A11, CALCRL, MYOF, VASN, BMP4, ARHGAP17, FOS, DELE1, CSNK1D, HERC5, BCL3, PCBD1, PDE6G, PDLIM7, CYBA, EEF1AKMT3, TPST1, RRAS, IGFLR1, C4B, PIEZO1, SH3KBP1, C2orf72, TOB1, BRINP3, NFE2, HMG20B, CD151, PAQR5, FHL5, CHI3L1, PDK1, VEGFA, RNF135, TMEM255A, IGFBP7, ATP1A4, GNAS, CDK2AP1, RHOQ, TMEM116, C1QL4, LPP, SERPINB1, HBB, HLA-DMB, GALK1, HEMGN, IL1RAP, LAMC1, RBMS2, GAPDH, VKORC1, TSPAN4, FRMD8, HLA-E, IGFBP3, RIPK3, MS4A4A, SGSH, TCAF2, PTPN18, VPREB3, HBM, P3H1, MEF2A, ENPEP, RTBDN, QPRT, DNPEP, PIK3IP1, ASCC1, GSK3A, GLIS2, ALDH1L1, MINDY1, ACSF3, RHBDF2, TRAF3IP2, ANG, AHSP, C1QC, FNTB, ADGRB2, IDH1, ACO1, RNASEK, ZSCAN18, OLIG2, SLC43A2, SLC44A2, ABRAXAS1, PPP2R5C, RNF167, GCDH, ICAM1, COL6A2, CNN3, SAMD9L, PODN, PHLDB2, MECOM, PLEKHA4, LAMA5, FGFR3, HLA-C, TMEM92, FHL1, HES7, TBX3, HMX1, GRAPL, NXN, RPS20, PFKFB4, SAMD11, TSC22D4, MROH6, MT1X, SNAPIN, CYBRD1

Column: NIHMS1737338-supplement-2.xlsx-8-Gene_Symbol
Caption: 55 isoform co-expression modules by analyzing the gene and isoform transcriptomes (Tables S8 and **S9**)
Genes (1214): HLA-B, GNB1, CNOT12, EIF2B3, RTKN, NUDT9, RNF170, TENT2, AKAP6, MARCHF2, CBR1, TMEM70, NCOR2, DHCR7, TEX264, GNG4, PTK2, BRSK1, SBNO2, PMP22, FXYD6, TIMM21, KSR1, DXO, GPN3, MAPK11, SIPA1L3, NFE2L1, NDUFB8, CSTF3, PI4KA, GBA1, AGAP3, HLA-C, TRAM1, PEDS1, RPL10, SHISA5, PSMD2, EMC7, RFNG, ACHE, FBXO44, MFAP3, C18orf21, PIGB, CAMK4, USP11, RMC1, CKB, USP30, GABRA2, NPDC1, PPP2CA, CCNL2, LYNX1, CRTAC1, HAGH, HUS1, ZCCHC24, B3GALNT1, DCAF11, PCMT1, PEX5L, ABCC11, INTS13, PRKCI, CPSF3, MTA3, CRHBP, KBTBD3, MORF4L1, RPP30, BCAR1, XRCC6, PPP1R2, NEURL1, ANAPC10, ENSA, FAM204A, ACTR2, URI1, RABL3, MMP24OS, CDC27, GTF3C1, METTL13, TMEM245, SYNPR, MAPK10, SUCNR1, GGH, ACR, COPB1, CARM1, MYCBP2, SNX11, NRCAM, MRPS33, PAK4, FIP1L1, KDM2B, CAP1, VPS13D, LIN37, WDR48, NAA60, PPIE, MFSD1, CDH20, FAM53C, SLC25A3, ESYT1, MATCAP2, NTN4, ARL2, EIF4E2, ZCCHC17, CHD9, CTNND2, COPS7A, WIPF2, SPA17, MCF2L2, PHF21A, DEF8, DDX5, MCC, STAG2, HLF, BAZ2A, FLOT2, NUDCD3, SUN1, PSMD3, NR1D2, SEC24D, STX16, FTH1, SOBP, KIZ, BLTP3B, CRKL, NEURL4, GSTM1, CDH18, TPGS2, TRAPPC3, BRICD5, MAP7D1, ZNF687, PRKCE, C2orf42, CHPT1, RBFOX3, KXD1, DNASE2, CLPP, TYW3, TOGARAM1, MYL9, STX8, SLC30A3, AAMP, GPRASP2, PKM, CYB5R2, FLII, ATP2A2, PPAN, RBM4, ILRUN, OBSL1, ATG9A, PRR13, TMEM259, TAPT1, CHRDL2, AARS1, MPDZ, SLC35A5, HERPUD1, ANAPC15, PRR14, RPL23A, NGEF, XPO5, BCKDK, CARNS1, PC, TRIP12, MGAT4B, TMBIM4, MAX, PABPN1, FYRD1, NDUFB4, GALNS, RAD23A, APP, FBXO7, SKIC8, GNB5, SLC25A22, SSH3, ATP2B4, SSH2, OLFML2B, STT3A, DPP7, ADORA2A, ITM2C, PLD3, MLC1, NUFIP2, PAPOLG, TCEA2, ST8SIA5, UBAP2L, PRPF8, USP14, SENP3, SERINC3, TOM1, HAGHL, UTP4, RBBP4, SCARB1, ARHGEF11, TMEM43, QTRT2, POU6F1, SC5D, TMED1, BECN1, SNRPD3, KCTD1, SYTL2, GART, BMAL1, DKK3, MAST2, FKRP, TKFC, RAPGEF2, ALKBH3, LYVE1, DNAJC24, ZNF576, NONO, ITGB7, ADAM11, DUSP2, PTPN23, C6orf136, RNF144B, PRMT5, AKR1A1, NAA50, HDAC3, MGRN1, MT3, FBXW7, RHOA, UBAC2, SLC2A3, MED29, EXT2, LGI1, MRPL48, TRHDE, SLC66A1, MLST8, SIDT2, HCLS1, SPEG, PRAF2, RNF126, SERGEF, TMEM230, PRAM1, PPP3CC, GCSH, TRAPPC1, PCDH15, B2M, NECAP1, MECR, SNAP23, CADM2, SOX7, MAP1S, NOMO3, HIF1A, DYNC2LI1, CUL3, MRFAP1, DNAJA4, WARS1, SRSF1, GCDH, MRPL33, ZSCAN18, DCAF8, WWP2, WDR7, KLK6, SCYL1, POLR2I, UBAP1, ECPAS, NSUN4, CS, STX4, ALDH2, P4HB, P2RX7, MEN1, RAPGEF4, UBE2K, HSPB1, FBRSL1, CINP, RIOX2, NDUFA13, THRA, PTTG1IP, TACC2, DDX19A, SLC3A2, NFU1, PDK2, ITGA3, FARP2, LEPROT, PPP2R1A, SIRT2, MRPL24, ZMYM3, SLC38A2, UGP2, MCHR1, NELFCD, FOCAD, PEA15, ANKRD46, NSF, PDHX, MYH14, TMEM91, ZW10, JPT1, ECSIT, ORC5, TFB1M, GOLGA7, SPTBN2, RAMP3, ZNF525, UNC119, PRPS2, NDUFB10, DES, ANXA6, PSAP, TAMM41, RSPH3, GRK2, UBE2L3, SELENOW, GOLPH3L, EMC4, SHKBP1, ETFDH, COPS8, BCL7B, CORO1A, EGR3, LANCL2, XPO6, PCNX2, TRMT6, ARHGEF1, MTRR, ZYX, PHACTR3, ACOT8, MINDY1, IMMP1L, BRSK2, MITD1, GBA2, PLXDC1, TBC1D13, BOP1, ISG20L2, SLC30A9, UBE2Q2, PLXND1, INSYN1, ALDH3A2, TSPAN4, SMYD5, RCC1L, ERC2, HYCC2, TTC9C, FBLN7, ZNF420, RABGAP1L, BBS2, TOR3A, KCNQ1, TOMM40L, KHSRP, ANKRD13A, FLOT1, PIP4K2C, ARID4A, INTS11, FAR1, SUPT6H, CCDC61, ATP2B1, PLEKHM1, HSPA8, CIZ1, FPGS, EIF5, PARP1, BMERB1, PSMD12, DPP6, ALDH1A3, CDC42EP2, KIFC3, ERAP1, CPSF1, GTPBP1, EMG1, UBE2V1, SPPL3, HEXB, MYBBP1A, CLTA, ILK, TMEM63C, MFSD6, PPFIA1, GZF1, MAL2, ATP6V0A1, P4HTM, CCNY, PRNP, MTM1, ROBO4, PLEKHG5, TLCD3A, AP2M1, ZBED11, PTCD3, UNKL, TAF9, DERA, NIT1, CTSF, SRSF5, NDUFS7, VAPB, ARPP19, ANKHD1, MACROD2, ELK1, DIRAS1, CYRIA, CNDP1, ECD, KLHL2, ZC4H2, FOLH1, TRNT1, SLC9A8, PIN4, SPINT2, TUT1, TSLIG3A, DPAGT1, DBNL, RTN4RL2, NPM2, CGRRF1, ADCY2, SKIC3, AKT2, JMJD8, IDH3G, ATP6V0E2, RPL17, SPRY4, IDH3A, NDUFA5, KDSR, BSCL2, STOM, MIA3, PRDX5, TACC1, GDI1, SHMT2, BIN1, DEGS1, TNS2, CLUH, CNP, FPGT, PRUNE2, ARPC2, CHMP2A, TMEM138, MRPL28, SLC22A17, TXNDC15, CLCN3, RBBP7, NPC2, PUDP, SH2D3C, TMEM176A, SLC2A1, GMPR2, ABR, API5, RFLNA, KIAA1549L, CCNQ, CACNA1B, OSBPL1A, OAZ1, RPS11, ENTPD3, FBXO3, LMBR1, DNAJA3, ZCCHC14, GRIA3, SYT5, STRAP, SNAPC2, APLP1, SPOCK1, CIC, MRPL19, CHORDC1, VEGFA, ATP6V1B2, GPI, GRIPAP1, EFR3B, STARD4, USF2, PTRH1, CTSD, NSA2, UMAD1, FAM220A, IRF3, PDCD5, AP1M1, PORCN, MAPRE2, TYROBP, CDC37, TMEM165, CHST8, MT-ATP8, SLC39A3, DCTN4, PTPA, GALNT10, KHDRBS3, SDHC, ZFAT, CCND1, KCNC2, RABGAP1, SGIP1, MARCHF6, SYMPK, ATP6V1H, WBP2, TNK2, RERE, ARFGAP1, MAP2K2, SAP30BP, DLG4, LARP1, PPM1F, VPS50, SLC13A5, DCTN6, UCHL5, CACYBP, CALCOCO2, POLR2H, CNOT1, PLP1, TMEM177, DYNC1I1, BRD9, SS18L2, ZUP1, AMFR, NRXN1, TRPM2, RGS4, MAEA, MAN2A2, SHC3, VPS51, SPOCK3, YWHAE, AK5, UTRN, GDI2, PRMT1, NDUFS2, FYB1, NCSTN, PLCH2, RMDN3, TPM1, NDRG3, CDYL, AMPH, TECR, OGDH, NAP1L1, GRHPR, MARK4, PDHB, COPS6, ROGDI, ANLN, DCAF4, ATL1, PIP4P2, ST6GALNAC6, STK24, ARMCX2, CNOT9, FBLN5, C11orf58, PLD4, YARS1, VPS4B, ATG13, ANKRD40, CYB5R1, PMM1, RPS6KA4, SULF2, SCHIP1, ESRRG, TEX261, TUBB4A, CCND3, MAGI1, PFDN1, EXTL3, ZDHHC5, ACACA, BBS4, CLSTN3, B4GALT6, ENTPD6, FYN, SERP1, CCT2, HAS1, CREM, CASD1, ALDH18A1, PLRG1, FADS1, AARSD1, UQCC1, NDUFS8, RBM42, SREBF1, DMXL1, IFTAP, ITGA7, RAB1A, AIP, RALB, DNAJA1, NIPA1, MTFR1L, PFKM, RAB3IL1, DHX37, LY6E, CAMSAP1, CD68, UBL7, CTDSP2, CALU, EPB41L3, METAP1, CMTR1, GPR137, CXXC4, LRRC27, ACTR1A, DCTD, ZDHHC17, HSD17B11, EIF4G1, HECTD1, B4GALT3, POLR3GL, DENND5A, ADAMTS1, RASAL1, DDHD2, TOLLIP, FAM149B1, OAZ2, PIP5K1C, FGFR2, SPRED1, SYT11, INPP5K, DARS1, PITPNB, RBM5, GAS2L1, SLC4A2, PSME3IP1, GRINA, DHPS, TRAPPC14, MEIS3, GUK1, GOT1, RPS17, UBE2D3, CHRFAM7A, UCHL1, SYT3, HCFC1R1, RETREG3, NPAS2, SRP68, DEPDC5, RAB4B, UFD1, PIP5K1A, PPP1R11, MRAS, PODXL, PUSL1, PHYKPL, NMT1, TLN2, HSD11B1L, CYB5B, SLC41A3, TSC2, NXF1, ACTB, STOML1, ATP1A2, VEZT, ELL2, EPN2, SUN2, CSDE1, MDH2, RAB6A, KCTD8, PTPRE, SUSD4, ENTREP2, AP2A1, MAPK8IP1, FHIP1B, SMIM14, ASRGL1, TAF2, ACTR10, PXK, SAE1, APBB1, CIAPIN1, CAMK2A, PAK1, VPS35, MAP1LC3B, LIN54, ATXN7L2, HMGCR, BABAM1, RAC1, TBCD, SMARCA4, ATP5MC3, TSNAXIP1, SNRPN, C1orf56, ADCK2, TUBG1, SLC6A15, ATP6V1G2, TIGAR, WDR17, SYF2, BAIAP3, ING3, TPM2, AKT1S1, MAGED1, TRAPPC13, SLC4A8, ADORA3, OGDHL, TMEM8B, SDHA, ASB6, APOO, RDX, MAPK3, SON, FBXL19, MXI1, ZIM2, RBL2, RGS14, TATDN2, ATP6V0D1, HADHB, ALDOA, PNO1, STIMATE, MAFG, APEH, ATG101, DMTN, NAMPT, PNOC, ARHGAP35, PSMC4, NDUFAF3, CDK16, MBOAT7, EPAS1, SLC25A5, ST3GAL4, DDX20, MRPL52, RHBDL2, NPIPA2, SEPTIN5, FKBP8, TFRC, UBXN1, GALNT15, CRTC2, TAGLN3, LARGE1, WNT10B, EFEMP2, N4BP2L2, TMBIM1, ZNF521, BMPER, STAU2, NRDC, HDLBP, TM2D2, AMD1, ARF4, SARNP, SUCLA2, PPP2R2D, STK11IP, GLB1, HCFC1, TAGLN, MRPL51, NIPAL3, ELP5, COPRS, RAB5IF, PSEN2, NLRP2, ENO2, PPP2R3C, PSMB5, NPTX1, XPNPEP3, RNF157, RAB11FIP4, PRSS3, RNF31, CLASP2, TMX2, FILIP1L, BRD4, ATXN2L, UBE2M, PLK2, EMCN, NIPA2, SETD6, ERVMER34-1, MBD4, TLE4, DGAT1, RAB11B, ATXN2, ACAA1, LMO3, HPCA, RABGGTA, RNH1, RPRD1A, NR4A3, PPP1CA, ABCF3, SSR1, PEDS1-UBE2V1, TSFM, RPL38, TCHP, CHRNA4, FAU, MYLK, OGFOD2, CTC1, SDK2, PIKFYVE, ZMYND11, ATP13A2, MTUS1, DCAF6, CDK5RAP1, DUS1L, MRPS9, CACUL1, MED21, GNAI1, WDR25, CYCS, NOS3, PPM1M, XPO7, CTBP1, ACTMAP, RIPOR1, SMIM7, AIG1, METTL22, SRRM2, CLU, CLPB, BAD, GPC1, NEK4, ATPAF2, SEC22C, COQ8A, OR2W3, NUMBL, TPRA1, ARHGDIA, RANBP1, TMEM176B, POLR1C, PTPN5, UBE2J2, USP25, IL34, PSMC6, NDUFA10, GPAA1, ARL1, SLC16A2, RELA, STXBP3, ARHGAP1, USP54, PDXK, PRKACA, SVIP, AHI1, ALG8, TMEM161B, RHOT1, GTF3C2, CALM1, C8orf33, PEAK1, EIF4B, PNPLA2, B3GAT1, MPP1, CPSF7, NSFL1C, ITGB1, SYN3, GLMP, KLHDC2, PLEKHB2, PRICKLE1, ECE1, IFT46, DNAJC11, EXOSC10, DGKB, HARS1, FCSK, POP4, BSG, PON2, DTNB, IMPACT, WNK1, RPS6KB1, TMEM87A, STIM2, DHRS4, GFER, RHOC, RAB3A, POLR2A, ATIC, SMARCA2, LDHB, PRKAG1, ARF3, SNAP25, PCCB, HOMER1, JKAMP, CTNNBL1, PRDX1, SLC30A5, ATN1, PTPRK, PIK3R2, MTO1, MTCH1, FDPS, RNF111, AKR7A2, CAMTA2, LITAF, CUTA, GPX3, SIL1, TMEM120A, GIT1, CD47, LRTOMT, SNX17, CHTF8, CHP1, FAIM2, CPPED1, DNAJB14, UBXN8, CNOT3, FBXO21, SHANK1, FAM135A, AP2S1, LMF1, ARMC7, FLNA, SNX14, GPR68, HMCES, OCIAD1, MRPL35, TMEM205, ARHGEF9, RAB7A, APBB2, ARRB1, GANC, LDLRAD4, CIAO3, FADS3, HIP1R, TMEM250, DLST, PTPRR, DENND4B, PHYHIP, TMEM50B, SPCS2, QTMAN, WDR45, R3HDM4, NUDT16L1, RIC8A, LRPAP1, SIRT3, PELP1, OXNAD1, ARIH2, VSTM2A, ABHD11, NFKBIA, IQCJ-SCHIP1, DDX47, SF3A1, CYBA, INF2, PDCD4, LGMN, COPZ1, CEPT1, METTL1, SLC60A1, EPHB6, DDX39B, PIGO, ZNF575, SLC9A7, ENPP6, EPB41L2, NECAB3, CBX1, NACA, DNAJB2, TMEM9B, LIN7B, CFL1, UBE2L5, WBP1, EEF1A2, SLC25A25, SLC20A2, ITPKA, SHC1, VPS29, TCF25, RNF13, SACM1L, ERF, CYB561, MRPL9, ZNF519, FAM193B, CD46, ANKLE2, BCAS3, ELP3, HECTD4, DHDDS, LYRM7, ATCAY, TMC6, TEX10, DZIP1, ARL8B, CCDC91, TUBA1B, CKMT2, DUSP26, HTT, SEC62, LETMD1, RPS2, PTHLH, SCG3, EPB41L1, MRPL10, MOAP1, PGS1, ATP5MF, RDH11, CHD5, LARS1, VCP, PCBP2, NR1H2, PLD2, BHLHE41, ZNF384, METTL21A, AKAP8L, MPDU1, PFDN6, PARN, SH3YL1, ITPR1, HSF1, RALYL, ELL, PNPLA6, HYOU1, POLRMT, ARRB2, FAM219A, PRSS12, CLDND1, EFHD1, SPATA6, SMIM29
